Paper: PMC12721905
Gene lists read by software from the paper's tables and supplementary files (Rummagene). Names were converted to human gene symbols, whatever the organism studied; row order is not kept.

Column: jci-136-193567-s131.xlsx-785_proteins_Fig_1B-Gene
Genes (778): VAMP8 ANP32E TIGAR CCT4 RPL36A C4B PGD ACOT7 SH3BGRL VAMP3 TIMM10 MAL2 KRT6B RPL5 OLA1 RPL24 TPI1 PFKP ELOC PCBP1 OTUB1 API5 HSP90AB1 CD44 ALDOA AP1M1 TXNDC5 CDK4 STX7 PSMD7 MRPL37 COL6A1 JPT2 BPNT1 CAND1 SRI RBM39 VCP PAFAH1B1 PLOD2 PPP1R2 TCP1 EPS8 MACF1 MYH9 PSMD3 CDC37 PSMA3 ATP2A2 SEC13 PSMC6 ETF1 PGP NSFL1C COX7A2L AGFG1 PFN1 GNAI1 EIF3K RAP1B HYOU1 FTH1 ARF1 RPL31 CAPS ERP29 PTPN23 RPL38 ACTR1A F11R RARS1 CALR CCT8 KRT1 EIF5 SIRT5 LYPLA1 S100A1 NAXE NDUFS8 CAT COPZ1 RPL17 TBCA PSMA7 CHTOP PRDX2 SH3BGRL2 RPL7 MATR3 CHMP5 COPS2 EIF4H VKORC1 DDI2 C1R DNM1L SLC4A1 GLOD4 RTN3 SNCA ELOB EIF2S2 RTRAF UBA1 AHNAK MYL6 SNU13 POLR2A PITPNA PRDX6 FKBP1A DCTN4 H4C1 PTBP1 SARNP AIMP2 TSN COQ3 APRT TMED5 HDGF VTA1 DYNC1H1 EEF1D EHD2 IPO5 RPL27A ERGIC1 DNM1 RPL30 SNX3 SYNCRIP MIF IMPA1 CUTA CAMK2G PXN PLS3 CAPZB MTDH XPO1 USP14 APPL1 SLC25A10 FAM162A NIBAN2 ACP1 KARS1 ALDOC HSPA4 PTPN6 SPTA1 NIT1 VIM ABCF1 RPL7A NIPSNAP2 PTPN11 TLN1 MMUT TF HNRNPA0 LXN APIP TYMP LACTB ACADS PSMB2 NID1 CARS1 MTPN LGALS1 WDFY1 EIF2S1 PSMD11 TBCB RPLP1 TMEM126A LSM3 NUTF2 S100A10 HSP90B1 PYGB BLVRB ITGB2 ENO1 SERPINA3 RPS24 GAPDH EDF1 IQGAP1 ABRACL SNRPE NACA ATP6AP2 MIEN1 EWSR1 PFAS P4HB ARPC2 ILK FBL STIP1 LAMTOR5 SET ZYX AKR7A2 TMED7 TWF1 FKBP15 PGM1 LGALS3 RPN2 PMM2 YKT6 RPS16 SRC CNN2 RPL10 CCDC124 SCARB2 MOGS RAC1 U2AF2 IFITM1 GCA VPS35 ANXA3 SNRPD1 NME2 NAP1L1 OSTF1 RO60 CMAS ACTC1 ACTR3 GFPT1 TSLIG3B TOM1 ADD2 RPL36 LANCL2 STRAP ANXA4 FASN HSPB1 PLIN3 HBD SND1 ENO3 SPCS2 ILF2 ITGA6 NNMT FABP7 UBE4A PGAM1 LRPPRC COPS4 RPLP0 PPP2R1A ACAT2 COPG1 CRKL HIGD1A TRIM25 PSME3 NEDD4L PPIB SNRPF PHB2 MLYCD CTSD THBS1 SVIL CHP1 MCTS1 DDB1 NIF3L1 RPL26L1 RSL1D1 ABI1 TM9SF2 PPP2R2A DHODH PSMA4 HNRNPH3 COPS5 TUBB DBNL ANXA7 EFEMP1 CAPZA2 EEF2 PGLS MAVS STT3A CAPZA1 ADD1 HPX FLII UFM1 CUL4B LONP1 RAB14 GLRX3 SLC2A1 ME3 GNS PABPC1 GMFB H2AX EPB41 CSDE1 FGG CKAP4 SH3GLB1 ARPC4 RAB18 CTNND1 USP5 HNRNPUL2 MRPL49 PKP4 PRKAA1 PSMA2 ARF4 SUGP2 BABAM2 PCMT1 MTAP PPP1R12C GPI PFKL DYNC1LI1 ADSL EEF1A1 CSNK2B PHB1 XPNPEP1 NRP1 NME3 TPP1 UQCR11 NFS1 SSR4 EIF4A1 SEC11A RPS19 COMMD9 RPS23 RNH1 RPS14 EIF3G COL2A1 AP3S1 PRPSAP1 OSTC ENO2 HNRNPAB DYNLL1 RPL14 PSMC4 BCKDK COL1A1 PPOX HM13 UCHL3 TSG101 AP3D1 DNAJC11 STOM DYSF RBM14 PCBP2 SF3B3 BCAT2 ACLY PARVA RAB21 HARS2 RPN1 HNRNPL HMGB2 SRPRB HPCAL1 UROD RPL22 AP2M1 SF3B1 HLA-DRA RBP5 PSMB1 CLINT1 ANK3 C3 CDC42 PDIA6 SRSF3 UBE2N CORO1A ABHD11 CHMP6 PCNA NPM1 MRPL41 TMX1 CD109 RPS12 DAD1 CORO1C DDX3X PDCD4 H2AZ2 S100A4 CTNNA1 GNB1 FAF2 LAMTOR1 ARL8B RTCB COPE COMMD8 COL6A2 SNX12 PSMC3 MAP4 DHX15 ITIH4 CFI HNRNPUL1 PAFAH1B2 UBXN6 DERL1 MRPS18B RPS4X CNOT2 POSTN L2HGDH DYNLRB1 HARS1 CCT6A CAPN1 HNRNPC PSMC2 ADPRS PDHB TMED9 PSMD6 CISD2 SEPTIN2 M6PR PRKCA BCAP31 PSMB4 PSMD13 GRSF1 MTHFD1 HSPA1A EGFR SERPINB6 SURF4 UFL1 RANBP3 APEH PRKAB1 CBX3 FERMT3 RSU1 IDH3B NDUFA13 RPL4 PUF60 BSG EEF1G SNRPD2 ACSL3 CYC1 EPDR1 ACIN1 BID UBE2D2 ACTB RPL13A FGB EIF2S3 CLTC PRDX5 SEC22B PCCA XRCC6 LMAN2 PIP4K2A RRAS2 RPL28 PDIA4 CHCHD2 XRCC5 DLST CFL2 FGA RPS5 RAB7A WARS1 PTCD3 SNX5 CCT3 COPB2 CA9 RUVBL2 AGRN APMAP FTL WDR1 PGM3 NARS1 ADH5 S100A13 PSIP1 RPS18 PSMD14 EIF6 GDI2 ACTR2 GANAB ATP5F1B PPIL3 ALB GNA11 LSM4 PSMA5 AARS1 ITIH3 SKP1 ANXA2 RPL21 A2M SIAE SSR1 PFDN1 CNPY2 EIF3E OSBP DYNLT1 S100A11 CARS2 KHSRP PSMD2 UBE2H PPP1R14B SF1 NUCLEOLIN LMNB1 AGO2 TIPRL GC ERO1A HDLBP ARCN1 PSME2 COPA LIMD1 SEC31A PAK2 SEC61B NAP1L4 PTRH2 BLVRA TMEM205 AKR1C3 MT-CO1 HP EIF3C C1QBP CORO7 LRBA PCYOX1 ITM2B TXNL1 NAXD UBXN1 PLOD1 COA6 HBA1 SORBS1 EHD4 PSMD1 TAGLN2 AOC3 MPO HSPA8 CTSL SEPTIN9 RPS9 PSMB3 ALYREF SMC1A NDUFAB1 MPDU1 PRKAR1A AP2A2 MAT2A TAPBP CMPK1 CYRIB CSK DNAJB11 AIP MAP7D1 LIN7C RPSA GLO1 GIPC1 COPB1 KPNB1 CHMP4A HLA-DRB1 ANXA5 PSMC5 EIF3B BDH1 RPL35A RPS8 LAMC1 SPCS3 TPP2 MACROH2A1 RPL10A SLC25A12 RHOG NUBP2 TMEM109 VWA8 YWHAQ FN3KRP HNRNPM ARF5 SEC24C ARL6IP5 PRKACA HMOX1 FBLN5 HNRNPH1 YWHAH COX6B1 ASMTL GPX1 COX6A1 GGACT SEPHS1 PLBD2 LDHA RPL27 PFKM ALG5 RACK1 HEBP1 PEF1 PPA1 PSMD12 ELAVL1 ATP6V1A STIM1 SLC16A3 RAD23B SRP9 ATIC G6PD H2BC4 UBA3 RPLP2 PCNP TUBA1B AP1S1 RPS3 P4HA1 EFHD2 CCT7 PSMD8 RPL23 SART3 SLC4A2 CFL1 PSMC1 ENPP3 PPFIBP1 LRRC59 CPSF6 DCTN2 CAP1 HSPA5 CLIC1 LIMS1 NFU1 TARDBP LAP3 MVP CIAPIN1 PARP4 LTA4H PKM TARS1 EIF5A ALAD CARHSP1 ARSB FDPS GET3 UBE2L3 CTNNBL1 PIN4 ARHGAP1 DDOST RNPS1 TPD52 MAP2K1 FAU GLRX5 GMDS NAMPT ARPC5 CASK IAH1 SERPING1 EML1 SERPINF2 GNPNAT1 COL6A3 DDX6 GNAI2 TRIM28 HNRNPR NANS YES1 GPS1 HK1 EIF3M RAB11FIP1 SERPINH1 PGK1 PRPF3 MYCBP TOMM40 G3BP1 DCTN1 RPA3 ABLIM1 PPCS CTTN HSD17B11 ESD PSME1 DPYSL2 CUL5 MRPL44 FABP4 TFG PPIA GSTZ1 NNT SRSF10 PSMB8 ARPC3 DARS1 NPEPPS CYB5R3 PABPN1 CCT2 IGF2BP3 PDCD10 HAAO CPPED1 LAMP1 CPNE3 TMOD3 RAN RAB6A

Column: jci-136-193567-s131.xlsx-123_proteins_Fig_1C-human_specific_proteins_detected_in_mouse_sera_carrying_ccRCC_PDXs_but_not_in_control_mouse_sera
Genes (120): MATR3 RAB3GAP1 DHX9 SOD2 SAA1 SLC25A3 BDP1 S100A16 ACTN4 KRT18 RPL18 RPN1 C1S PHGDH MCM3 CKB HNRNPA2B1 CTSD MGST3 CALM1 RDX HNRNPA1 ACTR3 AHNAK HSPA9 FH RPL6 CLEC3B GSTO1 CS HSPE1 PLEC SUB1 SDC1 EEF2 PPIB HBB TTN SERPINA1 HHIPL1 FTL ERN1 CCDC14 S100A6 HNRNPL CFL1 S100A10 AHCY ANXA6 LRRC59 PDIA3 CNDP2 EEF1D MYL1 ANXA1 GPI PSMA4 CLTC BASP1 GOT2 TPM3 DLD PRDX3 EIF4A1 UBA1 DPYSL2 CLU CAT PRDX4 SLC25A6 HNRNPA1L2 CLTCL1 RPS2 BLMH PSME1 LGALS1 SPP1 PGAM1 ISG15 LMNA KNG1 RPS27A MX1 PSMA3 CUTA SPTAN1 TUFM PRKCSH MYH10 SPATC1L MYH4 ILF3 SLC3A2 AGT CCT2 GLYATL3 MARCKS CAND1 ENO2 IGLL5 PSMB6 CAP1 CENPL SBSN YBX1 FAH PYGB PCBP1 NPEPPS H3-4 KLKB1 LAMC1 PTPN13 MPO AHSG CLK2 TFRC KDM4C MIF CALR
